Paper: PMC10083244
Source: Rummagene, which extracts columns of genes from supplementary tables. Genes are given as human symbols even where the study used another organism, and not in the table's order.

Column: Table_2.xlsx-Sheet1-Gene
Caption: and analysis methods. Compared with CellChat, CellPhoneDB included more information about protein complex ( **Table S2**)  Complex information of all L-R pairs that are involved in the CellPhoneDB analysis  Click here for additional data file
Genes (11): ACVR1, IL2RG, IL7R, ITGA1, ITGA10, ITGA11, ITGB1, PDGFRA, PDGFRB, TGFBR1, TGFBR2
